Source: Rummagene, which extracts columns of genes from supplementary tables. Genes are given as human symbols even where the study used another organism, and not in the table's order.

Genes (5): CHRNA3 DDC GAP43 PHOX2B TH
Column: 13046_2024_3261_MOESM3_ESM.xlsx-Sheet1-Unnamed_1

Paper: PMC11670466
